Paper: PMC6669904
Source: Rummagene, which extracts columns of genes from supplementary tables. Genes are given as human symbols even where the study used another organism, and not in the table's order.

Column: v1.xml-Table_1-Gene
Genes (7): VEGFA LOXL2 NOS3 SH3GL2 KDR FLT4 FLT1
